Paper: PMC5059380
Gene lists read by software from the paper's tables and supplementary files (Rummagene). Names were converted to human gene symbols, whatever the organism studied; row order is not kept.

Column: jvms-78-1505.nxml--Gene_symbol
Caption: genes and 4 of the 15 down-regulated genes could be annotated with known DEGs. **Table 2**  Top 20 up-regulated genesa) in bovine mammary epithelial cells following stimulation with formalin-killed Staphylococcus aureusIL8SPP1ANKRD37CXCL6C29H11orf86GNB1MX2ATP6V1C1ERAP2CYP1B1PTGS2CEBPDCCL2IL1AC27H8orf4NFKBIZDUSP6MASTLSIK1BCL3
Genes (18): CXCL6, CYP1B1, BCL3, CXCL8, MX2, SIK1, SPP1, GNB1, PTGS2, MASTL, ANKRD37, DUSP6, NFKBIZ, ERAP2, ATP6V1C1, IL1A, CCL2, CEBPD
